Gene lists read by software from the paper's tables and supplementary files (Rummagene). Names were converted to human gene symbols, whatever the organism studied; row order is not kept.

Genes (257): GNRHR, DOCK11, CAMK2G, THRA, GTF2H1, PIAS1, CSRNP3, TRIM2, P3H1, MTF2, DAZAP1, SMAP1, L3MBTL3, KLHL15, ATF2, HOXA3, TMEM168, FLT1, HTT, ADGRL1, GPR61, NFASC, TIAM1, INO80D, CPNE2, GRIN2B, TMEM183A, ANK3, ZMYND11, VWC2L, FADS3, PTEN, ZDHHC18, JMJD8, KCNC3, CALCR, MAP3K7, SLC35H1, SOBP, IRS1, SLC38A2, BCL6, BCL2L2, NUP50, ARK2C, NONO, NFAT5, PAPOLA, ONECUT2, PDE4A, CEP350, RORB, TNRC6B, CREB1, ANKFY1, ARSJ, MAPRE1, CADM2, TENM2, MED1, ITGB8, NCOA6, USF2, HAS3, SDC1, TBX5, MINDY2, HOXA1, MAP3K2, BTRC, INSYN2A, AFF4, TRIM66, ELAVL3, SPAG9, KCTD16, ONECUT1, ZDHHC21, MYCBP, GATA3, RYBP, LANCL1, TMEM260, TMEM132B, CNNM4, IFFO2, KIF13B, CSMD1, EPHA5, USP46, KCNA6, CCDC177, ESRRG, KLC2, CBX5, WAPL, FBXO30, RPRD1A, SH3D19, RBM27, SNX12, NT5DC1, TENT4B, CLCN5, FOSL2, KLHL29, LIX1L, GOLGA3, ARRDC3, FXR2, CCDC71L, SMTNL2, CDC6, SETD9, SLC6A5, CAMK2B, FIGN, GPAT4, NR5A2, UBXN7, E2F3, MAPKBP1, BMP2K, BCR, PEA15, ELOVL6, SESN3, SON, DLGAP2, CTNNBIP1, MCMBP, KLF11, ZBTB16, RORA, FAM76A, IGSF1, PPARGC1B, E2F7, BLZF1, EPHA4, SPTY2D1, LGALSL, BAZ2B, TMEM170B, GALNT1, KLF7, ARIH2, JARID2, SCN3A, NR4A3, EPHA8, CADM1, PATL1, NACC1, SSX2IP, CHD6, RHPN2, GPCPD1, IL1RAPL1, PRRT3, ARNT, DVL3, SERTAD4, PTPN4, GATA6, CNOT6, SLC25A1, HCN1, PALM2AKAP2, SUSD6, FNBP1L, STRN, NPAS3, BBX, AGO3, KCTD17, RIMS2, MYT1L, SRSF1, WNT9B, SMURF1, KPNB1, TRIM39, GJA9, DUSP3, CHL1, CTDSPL2, LUZP1, PURB, MTMR3, ST6GALNAC6, PURG, NFIX, WDR26, BDNF, CLASP2, ANKRD12, CTDSPL, MTF1, BACH2, ELAVL2, LCOR, GABRB2, XRN1, RAP2A, TMOD1, TFAP2A, DORIP1, SCARB2, USP45, EIF3J, FZD2, GATAD2A, MIEF1, TMEM121B, KCNH5, WNK3, NR6A1, ZNF367, PCDH10, MLLT6, NAV1, SHISA7, TFAP2C, CRK, CEP85L, ERI3, EBF2, CELF6, HDAC4, LHFPL4, H3-3B, CYTH1, INHBB, SLC6A19, BCL2L11, SMAD2, ZNF827, MDGA2, DLEC1, BICD2, HNRNPK, RNF180, HOXD10, SHANK3, MBNL3, USB1, NR2C2, MTSS2, NUFIP2, HOXB3, ZNF608, HOMEZ, NCOR2, SVOP, BAZ1B, ACTG1
Column: Table2.XLSX-miR-10-Ortholog_of_target_gene
Caption: 7 miRNA that were increased by chronic ethanol exposure for common targets (Supplementary Table **2**)  Predicted 3′-UTR targets of miRNAs altered in sperm by chronic ethanol exposure  Click here for additional data file

Genes (47): BMPR2, THAP2, FGFR3, AGO2, NTRK3, TRIM71, HS3ST3B1, BAZ2A, EPDR1, NIPBL, TTC39A, SMARCD1, KBTBD8, AP1AR, TLCD5, HOXA1, CTDSPL, TAOK1, TRIB1, ICMT, ETV3, MTMR3, RAVER2, INSM1, SLC44A1, ZBTB7A, HS3ST2, IGF1R, FZD8, CYP26B1, NXF1, RMND5A, LRRC8B, ARHGEF12, PPP3CA, SEH1L, FZD5, MTOR, RSBN1L, SIM1, SMARCA5, CEP85, TRIB2, CDYL2, MBNL1, KDM6B, ZZEF1
Column: Table2.XLSX-miR-99b-Ortholog_of_target_gene

Genes (1654): RLIM, FMNL3, NUMB, GABBR1, MTPN, RFXAP, CFAP298, VTI1B, ZBTB34, RETREG3, ATP2B3, SLC16A3, RASA1, RPS6KA3, CERK, MTX3, DSC1, THSD4, KCNIP1, TADA2A, SRPK2, GJB3, INKA2, MXI1, ACADSB, CHRAC1, GZF1, FAM81A, AGK, CTSO, TMEM132C, HOXD9, MYRIP, PHC3, RYBP, CCSER1, GBP3, MFSD11, VMA21, SLF1, DIS3, SYPL1, HECA, FNBP1, CLCF1, FOXD4L3, PAFAH2, SLC44A1, TPD52, PON1, NLRP3, NEK7, ZFP1, YLPM1, NALF2, RAPGEF2, ARHGEF26, IGFBP1, PAX6, HINT1, TRPM3, PDE2A, MORC4, TNNI1, VANGL1, POF1B, CIPC, BCL2, C1GALT1, RARA, MPV17L, SEC24D, ZFP3, TNRC6C, STON1, POLR3G, SEMA6D, USP24, SFT2D1, RNF11, ZNF804B, TMEM33, PSPC1, RORA, PPP2R2A, ESRRB, ROBO2, ANP32A, LRAT, KAT6A, PLS3, GJA3, PKIA, OASL, MAPK9, TOM1L2, FRMD4A, BEAN1, DCUN1D2, DPY30, ARL13B, NANP, OGFRL1, MITF, CGRRF1, PLA2G12A, SLC9A4, CD47, CPEB3, FOXD4L6, PELO, MTR, ALG6, MUSK, C4orf17, PLPP3, PTPRD, ARID2, ADAMTS5, ADAM19, MTG1, NNT, FUT9, PSAPL1, TJP1, TMEM230, TMEM17, EBF4, NEURL1B, PSTPIP1, TNRC6B, MLXIPL, PANK1, FAM217B, TRAT1, AGO4, TTC39A, LHFPL4, ZBTB7C, ERGIC3, PLEKHF2, PHACTR2, INHBA, DLX3, MYH9, CHST11, ATP6V0E2, CPNE8, CDC73, GPRIN1, GLT8D1, ARB2A, ASAH2B, CDH7, FLRT2, MPP2, C3orf70, ASAP1, CNTF, KCNK3, DGCR6L, CD5, RAB5B, MAF, PABPC5, LIPC, ZNF609, MSRB3, PPIE, SLC8A1, THAP2, GPX6, HMGN3, EHF, TTC9, ARHGEF38, SORL1, FXN, SCML4, S100A8, PPP1CB, CHRD, MEGF8, KIAA0513, NAV2, PHEX, MED12L, TBC1D1, ZNF287, COA4, PLGRKT, ZNF618, NFIX, RCSD1, CEP78, BRWD3, ELMO1, PPIL2, TIMP2, CARD14, NPAT, CDR2, GBP1, TSHZ2, GABRA2, NRN1, C6orf120, MYCBP2, STX7, MEX3A, RNASE4, PDGFRB, IGDCC4, CDCP1, NEXMIF, FAM219B, OSBPL8, CREB3L2, GPR61, TSPAN14, TMEM68, OSGEPL1, CNP, ZBTB41, SH3TC2, TCERG1, KLHL42, TRIM17, CST7, TASOR, MON1B, HECTD3, FZD8, HUNK, GABRA3, AK5, PRKCA, GORASP1, SLC10A2, GABRB1, TNFRSF19, PHLDA3, SHROOM4, CDH13, PEX19, GPD1L, KCNMB1, BDNF, NAA30, SGCD, PAK3, ACSS1, ATG14, EFNA5, CTNNA2, AHCYL2, PPP2R3A, PANK4, TGM2, HTR2C, KCNC2, ALG10B, BCLAF1, PYGO2, KANSL1L, FRMD6, SLC22A15, LY6E, PDIK1L, PATJ, ATP10D, PDPR, METTL21A, ZNF623, ADCY2, EDA2R, XKR4, FARSB, NFS1, RAI14, INPP5B, SLC25A42, ABCB11, SPSB3, ITPR2, PDE7A, KCTD16, DCUN1D3, SH3PXD2B, ANKRD29, ANKRD49, TTLL4, ZNF608, ACSS3, TMEM174, SAMD15, SYT11, ZBTB20, BMPER, RPS28, ZNF473, CDYL2, ANKRD10, SOX30, DDX11, ALCAM, RWDD4, BIVM, ZNF445, EEIG2, GPBP1L1, TACC1, GAREM1, SPRTN, NRIP3, MUC20, PINX1, ADGRL3, ADD2, SRPX2, FBXL3, TMEM87A, AADAT, HNRNPH2, TNKS2, PLD5, XXYLT1, AZIN1, ANKIB1, GABRQ, ARPP21, ESR2, HEBP2, KRT75, PROM1, DYNC2H1, SH3RF3, DNASE1L3, TMEM268, RNF26, CHAT, PPP3R2, KRT1, C1orf21, GPR20, RFC1, PANK3, THRB, DAZL, OPN1SW, PSMD9, CDKL2, LCMT2, BLTP3B, STK32B, PTGDR2, TRPM8, AGTPBP1, RAPGEF6, SEMA5B, ASXL2, KDELR1, CACNA1C, CDH5, ZNF770, PIGK, GPR37, HRAS, SIX6, ZIC3, NSDHL, USP27X, ALKBH5, MEOX2, C1orf53, PTGER4, ARFGEF3, LUZP1, COQ7, CACNB4, HMGCS2, MYO1A, DTWD2, IPCEF1, PSMB2, SLC6A11, CADM2, PARP9, TSLP, ATP1B2, ST13, SLC30A7, TMTC3, TMEM26, SLITRK3, TRH, CREBZF, TAL1, RSPH3, MTHFD1, ABCG8, HNRNPD, CAMTA2, TRIM71, AQP11, CCDC6, MFAP3, A1CF, MS4A1, AGO1, KMT5B, TP63, EIF2S1, COLEC10, DIO2, ITPRIP, LSS, IKBKG, DUSP2, APOA1, HOOK3, SERPINB3, NSF, MARVELD1, UVRAG, UBASH3B, CBFA2T2, ROCK1, TSPAN4, KANK3, TMEFF2, MDM4, AKAIN1, FZD3, SERP1, EID1, NRIP1, TSC22D2, RNF115, ADGRF5, RANBP6, CTTNBP2NL, KCNMB4, HACD1, HS1BP3, MOGAT2, C5, ZBTB33, NT5DC1, CADPS2, GREM1, AQP9, METTL15, MCCC2, SCRG1, ZKSCAN8, SLC1A6, NDP, TMEM216, GPRIN3, STC1, RPL36A-HNRNPH2, CHP1, PCLAF, MBP, C2orf69, MCOLN2, CD84, BRCC3, CEP170, PPARGC1B, NLGN1, DNAAF9, GLP2R, ACAT1, LPAR1, ATP7A, GRPEL2, CALN1, PKNOX1, IDH3G, VPS35, F2, ZFAND5, KCNJ13, ANKRD33B, RPP14, WIZ, DCTN3, TMEM178B, TMEM181, KLF9, AGAP1, HK2, TXNDC16, DCLRE1C, RGL1, HACL2, KANSL1, HRK, MEIS2, CHRM3, SENP6, DCUN1D5, TMEM74, TM4SF1, ABCD2, ASB15, IKZF3, PELI2, PEX5L, NAA40, VAMP7, CUL3, GRIN3A, LMX1A, WEE1, CAPN5, SLC25A23, SENP8, CPEB1, WNT3A, TEAD1, PIP4K2B, NCEH1, KCNK2, SLC30A4, GRAP2, APOE, STARD4, PPP1R11, OR1L8, HEG1, ANKRD52, MGAT4B, HLA-C, LCORL, EIF4E3, TXLNB, SLCO2B1, LMOD1, RAD23B, ANLN, SLC41A1, SYP, CNKSR3, PTGER2, GDI1, GPR22, KCNG2, LIMD1, ARMC2, CDH19, MTUS2, C1QL2, ARIH1, CHAD, AFF3, UPB1, HSPA5, PRPF31, ADGRL2, ING1, HYAL3, RAB27B, RERG, NYX, SCG3, KRABD3, CBL, SYT4, ILDR2, PRELP, POU2F3, SMIM13, PTBP3, TSPAN6, RMND5A, GATA5, MORC3, AHI1, TSKU, DRC8, RRP15, NACC2, PGLYRP2, TNPO1, C6orf89, CCS, IL1RAP, APOF, ZBTB5, BSND, ZZEF1, CX3CR1, GABARAP, TDRD15, PTRH2, ELP3, ZNHIT3, ABCB5, TMEM47, FBXO10, SLCO3A1, IRF2BP2, MREG, GNG2, MB21D2, MYO5A, GAB2, PCBP2, FLT1, GUCY1A2, DYRK2, C6orf141, TMEM161B, NEK11, PTEN, TMTC1, CNRIP1, ZNF558, RFTN2, SMARCC2, ABCA13, ATF7IP2, PPM1L, WNT2B, CLK4, IMMP2L, PRTFDC1, AGPAT3, EPAS1, CEP128, CABLES1, CMTM4, NKX2-3, HMMR, CRNKL1, TMEM250, CYB5A, ALG10, SHC1, UNKL, ARAP1, SLC66A3, PEX12, HEMK1, REV3L, GRAMD1C, MIEF2, PHF12, SNX13, GPM6B, CLIP4, AGPAT5, ELP4, EIF4EBP2, TIFAB, PPFIA1, GPR173, RAD18, EGLN1, TRMT10A, RTL4, OTUD4, RHOA, SEC16B, RBFOX1, ARHGAP31, PHF20L1, ASF1A, APEH, MAP3K3, RAN, CLMP, PIGC, P2RY13, EXPH5, FNIP1, VCAN, CEP83, KCNE5, TNR, CRP, TMEM132D, NOS1, ST8SIA5, DGKI, VAT1L, IFNE, NLRP1, FMNL2, PDZRN3, COMMD10, SACK1F, STT3A, SOX8, SCN4A, CFTR, AP5M1, SFT2D3, SPIN4, PBOV1, TOGARAM2, NPNT, CENPP, TAT, PIK3IP1, GFRA1, TRIM55, FAXC, CAST, OPRL1, ENTREP2, PAIP2B, MINK1, CNTNAP2, RFX2, FOXC1, DMWD, VPS37D, SLC38A11, RPGRIP1L, ZFYVE9, MED21, EXT1, ZMYM6, ETFA, CNNM2, VWC2, PGM2L1, FBXW7, KIAA1549, METTL16, CRHR2, TFB2M, COP1, CBX2, CD55, TRIM68, PTPN4, AIFM1, FREM1, ARHGAP28, JRKL, CTBS, DDX6, SHISA6, CNNM4, LPL, ZMAT3, IL18BP, MRPL17, GSTK1, GATA3, ZDHHC22, KLF3, REEP1, TMED7, ZMAT2, ERC2, SLC44A3, TBC1D19, ST6GALNAC3, PPP1R3A, NSFL1C, ADCY6, EXOC5, MTURN, USP25, C20orf144, KCNA5, ITGB8, LGALSL, VASH1, ABHD15, TENT5A, DVL3, ATP11C, KLF12, N4BP2, DNAJC5, SERINC3, DDHD2, VLDLR, ROR1, NFAT5, KDM2A, CPNE3, HSPG2, SYT9, PHF14, FAM234A, PPP1R1C, LNPEP, MCM3, KBTBD13, NEK3, PLEKHG2, GFRA2, DST, SLC26A4, CREB1, SOX6, ASAH2, RPS6KA6, SRGAP3, WASL, SRSF10, GPR26, MEGF11, EMC2, IKZF1, LRATD1, ITGB2, DACT1, AFF2, CPS1, ELF1, CPSF6, PPFIBP2, SESTD1, MS4A2, PLXNC1, FMO2, STRN, ADAD1, ELAPOR2, CASD1, TAB3, PRLHR, PPIC, MEF2A, KCTD1, SGMS1, CCNG2, DNAJB9, ATRIP, LHCGR, TRMT9B, IL7R, FAM180A, CLDN2, SLAMF1, ZC2HC1A, CDK13, RNF111, PRDM6, NDRG2, ZNF436, TACR3, CAPZA2, CCDC59, XRCC5, SMLR1, CNTN4, INPP4B, BTN2A2, TFPI2, SEMA5A, LAYN, ABRAXAS2, WDR64, FBXO32, PTGER3, REC8, KRTAP4-6, DMKN, FLI1, TMEM238, NUDT3, POLR1D, TRAPPC2, C21orf91, USH1G, RIF1, PLCB4, PPM1E, SMPD3, RBL1, DAZ1, DMGDH, POGLUT3, FBXO43, RBM41, DYNLT5, SLC35F3, CBFA2T3, DDB2, FOXP4, TIMM22, RAB21, AJUBA, TRIM44, RBM45, TBCK, CPM, RYR2, SFXN1, OMP, SCN1A, CCDC110, NUDCD2, HS2ST1, CCNI, ATAD1, MET, NOD1, IFI44L, LHX9, PURB, TMEM179, HECW2, ARC, EPGN, MAP2K6, CYP19A1, BMP3, MGA, GLG1, HSPA2, CRYAA, BBS4, OBSCN, LYPD6, VPS18, SH2D5, AQP6, CLTRN, NRK, FMN1, LY6H, TIMM8A, WDFY2, MFAP5, NETO2, RNF20, WNK1, SF3B5, ARL5B, H2AZ1, AOC1, ITGB3BP, FAM8A1, ZNF362, INHA, PIGA, ATP2B4, PIGP, MATN2, PIANP, GAS2L3, P2RY1, CDC25A, ALPK3, PTAFR, C9orf85, FAM76B, DRAM2, CHRDL1, ZBTB4, GPATCH8, PIK3R2, PDLIM5, PBX1, ARHGAP29, TOLLIP, CLCN4, FRS2, HNRNPR, CPLX2, PAPPA, CHRNA2, ST8SIA2, GLRA3, IKZF2, CNOT6, PALM2AKAP2, ADGRF3, SELENOT, PI15, SAMD9L, ATF6B, RPH3A, EPHX2, STOX2, SNPH, TMEM156, PLD1, SGIP1, DCX, NEGR1, IGSF9B, EML6, SMAD4, AZI2, EEA1, APEX1, PARD6G, CDH11, CSNK1G1, SLC35B4, RAD54L2, VPS52, BDH2, DOK6, GRIA2, DCDC2, PPARGC1A, CUX2, PALS1, ACY3, IL33, TLR4, APBB2, MAML3, MDGA2, CACNA1E, CLIC4, LRP6, LHX1, MCTP1, CRTC1, C5orf22, QKI, ZNF281, BTBD3, MYOM2, LPGAT1, PHLDB2, MOCS2, ERO1A, BACH2, LSAMP, FTO, GMNC, ELOVL6, FAIM2, BNIP3, RRAGC, IL5RA, EXD2, IDS, SDC3, STMN1, KLHL30, EML5, SUZ12, PALM, GCLM, TBX4, KCTD12, SNX24, CNTNAP5, NEK9, YME1L1, ECHDC3, SLC7A6OS, MAN2A1, OPCML, CELF1, ADGRG2, ADIPOQ, NEDD9, GRIN2B, FEM1C, ARID5B, HELLS, THEMIS, PAQR3, MT-ND5, RHOH, ANO5, GLIPR2, SCUBE2, LCE3E, NR5A2, NCKAP1, SPTLC1, TENM1, FBLN7, LUZP2, ERBB4, TIGD2, TBX18, LZTS1, GFPT1, HYCC1, UCHL5, TBPL1, MC1R, MAPK14, CETN2, WAC, NOP9, REPS2, ART4, COX10, MAGI2, CISD1, CTDNEP1, CPE, SLAMF8, MARK2, VPS13D, RGS18, GNG4, ZSCAN12, ARID3B, HOXD12, SLC25A4, NEDD8, DAZ4, UGDH, KLHL28, IFT88, HCN1, ZC3H13, DAZ3, CYP3A7, LARP1, PLCG1, LHFPL7, CACNA1D, KCNJ14, KCNH5, MNDA, DNAH8, CASP7, TMEM106A, DCAF10, PIGH, HIP1R, SRI, DHDDS, SDR16C5, GNB1, LANCL2, TMOD2, CA5B, KCNH8, SPN, LYST, MMADHC, PEG10, F2R, PRDM10, CSRNP3, GMEB1, CFAP20DC, PARVB, MACROD2, FANCI, PQBP1, MEIS1, FIG4, STK40, RP2, ITGB1BP1, THAP1, ZMYM5, NHLH2, CAB39, MKI67, NKD1, CASP2, DDAH1, PDE10A, SLC16A1, ICAM1, ANGPT2, PHF3, EGR2, CHRNE, NIPA1, DAAM2, KCNAB1, MBL2, REL, NTMT1, LY6G5B, ACSM2A, NFIB, TPGS2, ST6GAL2, FCMR, SLC1A3, RNF157, RPS27, TOB1, LANCL1, ZBTB37, CAP2, GID4, DSCAM, CYSLTR1, CHD3, RAB40B, NKX6-1, ZBED3, INPP4A, PUS7, RAB3IL1, PADI2, DTWD1, PTAR1, ANKRD9, C18orf63, CLCA4, PRDM16, TRIM34, LLPH, CCDC171, ABCG2, TTF2, TMEM41B, GAPT, EOGT, CRAMP1, PCSK1, MIPOL1, DACH2, BCOR, METTL24, RRN3, PHF7, SNX20, OPHN1, JAKMIP2, HEPACAM, FOXJ1, ETNPPL, HCFC1, COL4A5, CES4A, PRKCI, TMEM125, RGS5, CYP3A4, RNF2, NAPRT, EPB42, OGFOD1, MTOR, GPC5, ELAC1, FSHB, HAGHL, LDLRAD4, PIP, TENT5C, SH2B3, ZNF207, EGFL6, TBX20, BNIP3L, PTGS2, KCNS2, NFASC, MAB21L1, CXorf66, RNF169, SPRING1, FOS, RBM47, TIA1, BMP6, UBP1, TCIM, DTX4, OXSM, SPTLC3, THUMPD1, KCNAB3, FNDC7, BAG4, GPR55, MCL1, JOSD1, SLC25A32, PDK1, PRORP, SLC2A13, FADS1, ATXN1, BICC1, ZNF8, L2HGDH, PABPC4L, CCM2, NCOA7, ESCO2, ZDHHC21, DMRTA1, ZNF660, ESR1, GRIK3, TMED10, OCRL, OR12D3, PEX7, EIF2AK1, RBBP7, ARK2C, MEP1A, SESN3, ATG10, RASGRP3, CCDC80, DAZ2, CNTN5, MEF2C, AFG2A, ANTXR2, PLCB3, ZBTB46, GNAL, MPP7, DAPK2, PLXDC2, CYP7B1, SUFU, ENAM, IWS1, SLC5A12, SKIL, COL14A1, AKAP6, CHIC2, ADORA1, SLC6A4, SPRED2, TMEM170A, TRIM32, IGF1R, TLR1, RPL15, KCNQ4, PAWR, DIRAS2, LRRC1, RASSF4, PDXK, PREX2, BPNT2, FOSL2, MKX, TIMD4, DZIP3, PDXP, GPR161, SGCB, TMEM138, COPZ1, OCIAD1, TRIM6-TRIM34, AP1S2, STAT3, DNAJC3, GBP2, GCNT2, FAM204A, MAGEA3, KLHL5, TAGAP, ZNF697, PCTP, CHRM2, DHFR, PLP2, CTDSPL, TANC2, LRP12, SLC17A6, ERLIN2, CLTC, MBNL2, PXT1, LPP, TNFSF4, PLXND1, SSBP2, AGMO, HDGFL1, UNCX, PRUNE2, PCGF3, SCN8A, ELAVL2, SYNE2, TENT5D, SALL1, RFX3, XIRP1, TAFA1, RCE1, TET2, LEMD3, ACTR8, UCK1, RAB11A, ASTN1, CD53, KCNC3, ANGPT4, DGAT2, PGRMC2, TBC1D14, RUNX1T1, SLITRK1, TNFRSF4, WDR72, CXCR3, NCAPH, ZDHHC14, LRRC8B, SOFU1, TLR5, ELAPOR1, BLZF1, TMEM53, RNF150, KIRREL1, KRT12, CAPN8, PDGFC, GPC1, ADRA2A, RO60, USP3, FSTL4, ACER3, THRA, MAGEA12, XYLT1, ZNF583, FGB, ZC3H12C, TNS3, MAP2, NDUFA5, KLK11, DOCK5, MOCS1, MCC, SPATS2L, FRMD3, EBF1, SRSF9, STAG2, MAP3K7CL, CACNG4, SLC19A1, ATP13A3, CAVIN4, HIBADH, GK5, KIAA1671, METRNL, SRSF3, GRK6, EXO1, FBXO11, B4GALNT1, HTR7, ATP1B4, UBN2, POLR2J2, IAPP, TKT, CRYZ, SLC46A1, STX11, BARD1, TMEM200C, TMEM86B, GPR25, CHAC2, PHB2, MINPP1, RAD51D, CD52, ACTN4, ARG1, DENND4C, EPHX3, SERPINB1, USP31, RND2, UBA6, DUSP7, RAB3B, ATP8A2, FBXO33, SMAP1, EREG, RCOR3, STXBP5, CABLES2, BCAS1, ACAD11, CACNB2, RBM23, HARS2, DNAJB4, MYO9A, EPG5, SH3RF1, TP53, CTSS, PHB1, CALHM5, BICD1, P2RY12, DNAL1, TPRG1, PPIG, RELT, MKNK1, INTS15, PIGM, CTNS, PPP1R15B, BTN2A1, OSBPL3, NRXN3, SH2D4B, RC3H1, NRAS, HSPA4L, RNF217, CYP3A5, ZBTB44, FMO1, CAMK2D, SEC23IP, CBLB, NPFFR1, NSUN3, DYRK3, PTGR3, P2RX7, ISY1, LIFR, ATP10B, OPRK1, ZNF444, ZBED4, TYRP1, RUNDC3B, CRTAC1, DNAJC18, GABRB2, ZHX3, CD93, PIK3C2G, C11orf87, DSG2, AJAP1, BTBD7, PWWP3B, ASB9, LRRC59, AVL9, DCC, CCDC93, PLSCR1, LEPROTL1, NEDD4, CD4, ACSM2B, AHCTF1, IRAK2, ATXN10, SPTLC2, PSMA5, TRIOBP, PDE12, TFRC, TGIF2, SECISBP2L, SLC7A11, PABIR1, CLNK, IGF2BP2, KCNA6, DIP2B, H1-0, ZNF275, PATL2, GPR39, NECTIN1, EPS8L3, KBTBD8, RAB3C, RGS17, DNAJC16, TBC1D16, CCDC174, GOLT1B, ATAD2B, SLC16A7, SMARCD1, SLCO2A1, CXCR5, TMED8, HOXA10, ZWILCH, CCDC169, GUF1, C10orf67, SPATA12, MCTP2, CD59, EGFR, CCDC39, TRERF1, KL, CAMSAP1, PTPN3, FANCB, PAX1, PXDN, EFR3B, TCF21, SESN2, FAM167A, PERM1, NCKAP1L, PDE8B, ADAM12, PAQR9, RAVER2, PLAT, DRC2, PTPRT, IGF1, GPC4, CKAP5, ACVR1C, CCDC9B, DSCC1, CREB5, CCNO, PARP8, LCOR, FBXO28, JPH2, ETV1, PHIP, IL6R, TMEM239, LMO7, ITGA1
Column: Table2.XLSX-miR-3535-Ortholog_of_target_gene

Genes (275): NUP155, DLD, PLPP6, COL14A1, SMARCC1, FAXC, PCDH19, TSC1, ZBTB39, NOL4L, EBF1, COL1A2, FRMD4B, RAB11FIP1, SLC8A2, HOXB6, PAX7, AQP4, RIOK3, TBC1D2B, NAP1L1, USP15, RGS6, DDX19B, ARHGAP28, CCDC47, KLF8, ZBTB10, RANBP10, PSMD11, IQCJ-SCHIP1, BACH1, DCAF15, AAK1, APBA1, TM9SF2, PPP1R15B, ANKRD49, RASSF3, MRRF, SLC9A6, LMLN, COL24A1, EPC2, IGF1, IGF2BP3, STOX2, SYNCRIP, CPEB3, ARHGEF38, IGDCC4, LTN1, LRRC17, KCTD10, CHRD, MID2, EPS15, ABCB9, GRPEL2, EYA4, RBPJ, LRRC4B, LCORL, NOP9, PRDM5, YIPF6, CCM2L, GATA6, CPD, NLRC5, SFMBT1, TMOD2, RICTOR, ING5, PCYT1B, PBX3, PARP8, IGF2BP1, TMPRSS2, ERI2, XKR4, OPCML, RLIM, RCC2, UHRF2, GPCPD1, DERL2, TSPAN12, MAGT1, HDX, TOX3, SOCS2, FOXP2, WDR37, NEDD4L, TSC22D3, ZNF710, SALL3, PAPOLG, TGFBR3, SMAD6, TANC2, HAND1, SCHIP1, FOXM1, ZMYND11, NRXN1, SPINDOC, PLXND1, DOCK3, EPHA7, YY1, SDCBP, PARD6B, DNM3, NR6A1, PDE3B, PACRGL, PDGFRA, CDV3, NCS1, ABI2, MSI2, HOOK1, PPP6R2, FNIP1, ADRB3, SCRT2, HMGA1, SORCS1, SOX11, RDX, PLEKHA8, OSMR, ZNF462, ELK4, DIAPH2, TENM1, HIP1, LONRF3, PRLR, ZDHHC21, CCNJ, EEF2K, SLC31A1, HOXA9, KATNBL1, SEMA3A, NHS, GTF2A1, SOX12, DDX19A, ATP8B4, ELF4, ZNF281, CPM, BCAT1, MANEAL, PLPPR5, EXOC5, MIEF1, TRANK1, UBE2G2, NME4, ARHGEF15, CASK, TAOK1, CLCN5, CALM1, NRAS, BIRC6, CELF2, ZCCHC3, PHF20, NEMP1, HOXA7, TSPAN18, ZNF354B, ADCY9, GAS7, ACSL6, CALM3, RGL2, RAD23B, CDKN1B, NRK, FGF14, CCDC39, HABP4, MAPK8, VSNL1, RAB6B, EEA1, CEP350, ACER2, BLOC1S6, DCDC2, NXPE3, HOXB8, CDC20B, B3GNT7, HOXB7, SNX16, TMEM121B, CDC34, SYT9, TMX1, PTPRG, LRRTM3, PALD1, USP31, PPL, MGAT4A, COL3A1, DIP2A, RXFP2, NR2C2, RPGRIP1L, HMGA2, ZBTB26, SLC25A22, MAP4K3, LIN28A, GAN, EDNRB, CDYL, DOK6, CBFA2T3, ZNF652, RANBP2, LCOR, SAP30L, YOD1, KMT5A, SOCS4, RGS17, MTRES1, FAM222B, PPP1R16B, LIN28B, ROCK1, ABCG1, TRERF1, SPRED1, NKAPD1, CADM2, HOXA5, HOXB1, NECTIN3, HDAC9, LRIG2, PDPK1, TAFA5, KDM5A, LETMD1, MAP3K1, C1GALT1, LIMK2, GCNT4, ERLIN2, GPR156, LRP1B, HOXC8, HLF, RSPO2, POLR3D, NDUFC2-KCTD14, KCTD21, SSR1, ERG, KCNQ5, CCND2, PBX1, PEG10, COL1A1
Column: Table2.XLSX-miR-196a-Ortholog_of_target_gene

Genes (407): FBXL3, TSC22D1, MAGI3, LIN9, TASOR, HOXC12, CPEB2, MAPK3, STMN4, PDE7A, MSL2, MICU3, DNM3, ABHD17B, TM9SF2, HIPK3, GOLM2, ENC1, LHFPL2, AXIN2, NAA10, DLG2, CDC42BPB, PAFAH1B1, CASD1, ARFGEF1, PDE3B, COX4I1, UBFD1, SIK2, TIAL1, DGCR2, WWC2, LPCAT1, BBOF1, NFAT5, ARID1A, TOR1AIP2, ADAMTS9, TBCEL, CHST7, KNTC1, MGRN1, QTMAN, PJA2, SVIP, RAB9B, SCMH1, GINS1, JPH4, LCOR, CDC20B, LRATD2, MSI2, LENG9, PIEZO1, ESRRG, UNC5D, SORBS1, TIGD2, RPS6KA3, INPPL1, ESS2, ERRFI1, KLF7, CDC27, SNX27, ZDHHC9, HOXD9, RTN3, CMTM4, TMEM236, NR3C2, BICC1, SAE1, TXNRD1, TAOK1, TTI1, TRAK2, BMPER, ACACB, ZNF609, SGMS1, RBM47, LRP6, TACO1, GPAT4, KLHL31, EPB41, CALCRL, EREG, SLK, CREBRF, PHYHIPL, RAB11FIP1, VCF1, KIF1B, EIF4E, UBR1, STXBP6, RORA, MAP3K9, CCNJ, REEP5, DNAAF9, RUNX3, SOX7, CERKL, EXT1, ACBD5, ELAVL4, SALL4, UBE2G1, RAB14, LIMS2, ZNF518B, TOGARAM2, CAMKK1, WWC1, FGFRL1, RAB30, SBF2, ABHD10, PET117, DOCK11, IL1R1, IL6ST, DOK4, TP53INP1, NUFIP2, PTPRM, IPPK, CHN1, KIF26B, AFDN, ITGB3BP, DDX52, WAC, TNPO1, ERBB4, MGA, CSNK1A1, EAF1, PHC2, RBPMS2, SRGAP1, KMT2A, DGCR8, GGCX, IPO7, SCN2A, CLDN11, MAGI2, CLCN6, HSD17B11, HMGB1, ARRB2, DDX5, SLC71A2, UBE2E3, STRBP, MID1IP1, LRP1, EVX1, MFNG, C3orf80, MBNL3, CEP128, PROX1, GXYLT1, TRAM2, SLC24A2, GALNT3, USP7, ERBB3, SUSD1, CRMP1, MOSMO, KLF3, CTNNA1, AMOT, SMIM14, SMAD1, PARD6B, ZHX3, CCDC85C, RLIG1, CBX1, RAP2B, KLHL15, FAM216B, LRCH3, TM2D3, RNF157, NACC2, SLC4A4, SERTAD2, HMX3, E2F1, TUBB6, COL16A1, NTNG1, RBFOX3, HELLS, MTFR1L, KCNMB4, AP1AR, FGF14, TIMCC, CTPS2, TM9SF3, GATA3, NUTF2, COMMD10, AP1G1, HNRNPH3, MTRF1L, WDTC1, PGAP3, LYSMD4, HOXD13, TP53BP2, TMEM255A, TNRC6C, SLC35A1, KAT7, MIER3, NHS, SSBP3, EZR, STK10, ZCCHC14, PTPRJ, GPATCH2L, FRK, PAX9, TCEA2, TBC1D13, P2RY1, RNF4, RND3, XRN1, UBQLN2, SEMA4C, NAA11, COXFA4, PRKCE, SLC30A7, CSF1, SLC19A2, ABCA9, STK3, TEAD1, ACSL1, GTF3C2, AAK1, BEND4, VEGFA, UBE2N, EPB41L4B, POU2F1, ZFP57, SECISBP2L, RUNX2, HERC3, UBIAD1, MARCKS, FA2H, FAM168A, ATP7A, JADE1, INHBA, DMXL1, YES1, FBXO22, KPNA1, NSUN5, HIF1AN, GLIS3, MPRIP, DDX6, ITGA5, KAZN, HNRNPK, S1PR1, RARA, CNIH1, TRPS1, NHSL2, PPP1R3A, MMD, KLF12, PHB1, AFF1, BTBD3, TNR, BCL6, MTMR4, LAMC1, RCBTB1, WNK2, ZBTB20, GBA1, BMF, PRDM16, NUP62CL, CCDC43, SIPA1L1, DST, PURG, C10orf53, PLCB1, HS3ST1, ZSWIM4, DSC1, ETF1, ZNF800, NALF2, NR6A1, ELF1, ANK2, ZEB1, PPP3R1, IRF2BPL, SELENOT, NCOA1, CADM1, CLTC, NFIB, GRB10, FNBP1L, VTI1B, HYCC1, PSD3, TNS1, EVA1C, NSF, XPO4, PAPLN, CDH11, SEH1L, LRRK2, QKI, TGFA, AGO1, ANGPT2, PRKCA, AGPS, MED1, B4GALT6, DSC3, EPS8, PPP1R13B, ACTB, SPOPL, SP4, RAN, TENT4B, ALDH6A1, SNN, PLET1, CALU, PTPRG, DUSP7, TLK1, TNRC6B, MICAL2, ZNF536, RNF146, DDX11, ETNK1, NALF1, CCDC93, IVNS1ABP, TLCD5, CSNK2A1, BAMBI, NAA25, ZNF597, BEAN1, SRSF10, AEBP2, KHNYN, RAB11FIP2, RBM12, VASN, HDX, MDM4, PNN, SPRY1, ST6GALNAC5, LPAR1, KSR1, ANO10, SLC35B3, LUC7L3, LIAT1, PPP1R1C, SIAH1, HNRNPR, ARMC8, FAM120A, RBMS1, FAT3, SMAD5, LSAMP, MAGI1
Column: Table2.XLSX-miR-205-Ortholog_of_target_gene

Genes (733): CPEB3, LPP, MTF1, TBC1D16, ATXN1, POM121, AKAP19, BAK1, SEMA4D, MAPRE2, TET2, B3GALNT2, SHTN1, TMEM229B, KDM7A, RASL10B, CYTH1, MAVS, SPTBN2, NOL4L, DHX33, LRFN2, TOR2A, LRP4, ZDHHC7, PPP1R37, TP53INP1, ACER2, VMAC, CAMKV, RBM18, SCUBE3, TRAF6, KCNIP3, PIP4K2B, KCNK10, VPS37B, TBC1D1, MCL1, TLK2, SHISAL1, DICER1, APMAP, ZNF691, RNF217, USP46, ST8SIA4, SLC67A2, TENT5A, RAB6B, MSI1, SIM1, NEMP1, GTPBP2, RAB8B, HNF4G, PAFAH1B1, DAGLA, FAM174B, SAMD14, ABI2, HIC2, ST6GALNAC6, MKNK2, KCNC3, SCARB1, APC, USP12, ACVR2A, PRKAA2, ANKRD44, NFIB, HNRNPUL2, FAM135B, FMN1, ZSWIM6, SEMA4C, ARID3A, TMEM132E, AJUBA, OAZ2, RNF121, LIFR, RAP1A, EVA1A, HIPK3, NIPA1, GDF11, PEAK1, BRSK2, MLF2, SUFU, IP6K1, ADAM11, ZBTB38, BTN3A1, IST1, FAM43B, RBM20, CBFB, PCTP, BMPR2, PCGF6, PPP5C, KCNS3, ADAMTS14, FOXQ1, ABCC5, STXBP5L, FUT1, SSTR3, BAG4, GXYLT1, PODXL, SAMD10, MEGF9, AIFM1, SERINC5, RUFY3, MAP3K9, RIT1, MAP3K1, MEF2D, TMEM168, SERTAD3, PHOX2B, GCNT1, BAP1, EDEM1, CACNG2, FGFR2, NT5DC1, NR6A1, SEMA4B, SLITRK6, RPS6KA1, LIN28A, GPATCH2, KCNC4, ESRRA, ADAM9, PCSK7, DAZAP2, SLC8A2, PACS2, REST, ADAMTS15, PHF20, BTN2A2, CCNJ, DCP1A, AGO4, RETREG2, MSRB3, GREB1L, HTR6, AKT3, RALGPS2, DAAM1, CD34, SIRAL2, HOMEZ, CA12, SARM1, CGN, TAF9B, PI4K2B, SP9, ETV3, FBXO45, DNAJB5, GAB4, LBH, HYCC2, YOD1, E2F2, MAP3K10, SRF, ENPEP, RECQL5, PLXNA1, ELOVL1, LOXL1, ANKRD13B, KCTD21, SLC39A9, ETV6, RAB3D, NCOR2, TANGO2, SLC17A7, DUSP7, GGA2, BAZ2A, SOX12, CDC42SE1, SP1, RORB, DPF2, DPYSL4, JMJD8, CDR2L, NECAB3, SAV1, PPME1, PPP2R5C, SPNS3, HIF1AN, BRD4, CDH5, MBOAT2, CEP85, GGT7, BMF, DDB2, KMT5C, UBN1, TMEM170B, MTUS2, TNFRSF1B, CPSF6, MTUS1, PLEKHM3, SH3BP5L, KNOP1, FBXO10, TMPRSS2, ZNF827, ACSL6, ABTB1, EBF4, ATOH8, ZBTB9, PIK3C2B, NIBAN2, DOCK3, CNNM1, BCLAF3, SULT4A1, GOPC, BCL2L2, PPP1R9B, UCK2, FAM222B, RAD54L2, ARFGEF3, SLC7A6, BDH1, ARF3, ZBTB37, RHOBTB2, RFX5, ZNF385A, DUSP6, TRPS1, LNPEP, ZNF281, MEGF8, C6orf47, NEO1, SCN5A, LCOR, OSBPL9, TTC7A, SOCS4, KCNH1, NKAPD1, UBE2J1, RFX3, SCN2B, HNRNPR, M6PR, YPEL2, AGO2, KCNA1, ELAVL4, UBE2W, CNNM2, TADA2B, BPNT2, REEP3, SORT1, ESRRG, RFFL, SGPL1, GPC4, CPEB4, DNAJC10, GOSR1, NXF1, HK2, CCDC71L, MIDEAS, STMN3, CORO2A, ZNF652, KCNJ9, TGOLN2, CCBE1, RHOQ, GLB1L2, SNX27, ITGA9, ELAC2, RIMKLA, NUP50, DNAJB1, SUN1, PAX9, CSNK2A1, DVL1, FAM131B, MEIS2, PDE7A, SLC35C1, MAPK14, TEF, VTCN1, BTG2, ITGA8, RABL2B, CDC37L1, NATD1, SZRD1, HOXB3, PRRC1, EIF5A2, NEU1, ATP10D, NPL, PPP4R3A, CPNE2, LRRC8B, ZCCHC8, MYO18A, KLF16, RABEP2, NRG3, PHYHIP, ZNF395, SLC46A3, SLC25A35, GAB2, BTN2A1, PPP1R16A, ATXN1L, RGS7BP, BORCS6, SH2B3, RNF44, MYO9A, MGAT5, USP38, ZBTB7A, UVRAG, IRF4, FMR1, GRHL1, SMG5, IER3IP1, CCNJL, DPP9, MXD4, CELSR2, CAMSAP3, SFMBT1, RYBP, ASB6, LPAR4, MAP2K7, PARM1, ANPEP, ADCY6, STAT3, ALPK3, FRMD5, PCDH1, ZNF704, FBXO42, BSN, AREL1, LHX9, RREB1, ZBTB34, RBM7, ZDHHC9, RAB3C, DNAJC14, SATB2, LAS1L, VSIR, TMTC2, SH3BP4, RNF144B, CGREF1, RASAL2, CHTF8, LCLAT1, ST18, PHC2, SREBF2, WIZ, CRB2, SCRT1, PPP1R16B, EIF1AD, CACNB1, VWC2, VPS4B, MTMR3, MAPK12, VPS36, ATP13A3, B4GALT6, IL1RAPL1, FBXW4, IKZF3, NIPAL4, RFXANK, RASSF3, UBE2R2, RASGEF1A, SEMA4F, PLAGL2, CCDC85C, ATL2, USP37, ECE1, WNT7A, ATXN7L3, USP2, MMP11, TMEM151A, ST6GAL1, TSPAN12, TBC1D8B, IER2, KLHL24, ZFHX2, SPSB4, HCN3, COX20, DIS3L2, PTPN1, WARS1, VCPIP1, DNAL4, ABHD6, CASP2, LRRC10B, NBEAL2, SORCS2, ALG6, SRRM3, ARCN1, IL6R, ZSCAN29, NRM, ADAM17, SLC25A15, MAF, FAM78A, USP45, CPM, DCAF10, DCTN1, SYVN1, HDDC3, AMER2, VANGL2, DVL3, PPP2CA, FLOT2, MFHAS1, CRTC1, ZNF148, ZSWIM5, RBM38, YES1, TSHZ2, LIN28B, KLC2, RBM24, KCNH7, BTN3A2, CTDSP2, TMEM135, KCNB1, ATG4D, INPP5K, C1QTNF1, PTPN18, TNFAIP3, ST3GAL6, TLCD5, PPAT, ASIC1, NEDD9, GRSF1, SLC25A53, JADE2, FOXN3, RORA, PGCKA1, TMEM123, CORO2B, PLCG1, SNX18, YIPF6, ETS1, DIRAS2, CDKN2B, NHSL3, TSEN54, TDG, SMG1, GALNT14, DTX4, PTAR1, ZFYVE1, TMEM250, RETREG3, SEL1L, INO80D, WDR1, TACC2, PAN2, SLC27A4, EIF4EBP1, FOSL2, BRPF1, ARID3B, MGAT4A, TRIB2, FNDC3B, ITGA7, SCN4B, UBE2L3, ACHE, MLX, E2F3, NUMBL, ESYT1, LUZP1, AGGF1, MAMDC2, CDC42BPG, IKZF4, JMY, STC1, FAT4, PLEKHA8, CDK19, SANBR, GJC1, GDPD5, ASXL3, ZC3H11A, SUSD6, MSL1, ACVR1C, SLC7A1, ANTXR2, KLF13, PTPRF, EAF1, MIGA1, PSMB5, TRIAP1, APOC4, DYRK2, MBD1, ERCC6, NCKAP5L, SHISA6, RBAK, FUT4, RAPGEFL1, ZNF76, SOX11, RHOT2, GPC6, MYT1, STARD13, CALN1, KLF3, CBX7, DUSP3, PGP, MFN1, MARK2, SLC6A17, NLRC5, FAM234B, GALNT7, UBTD1, COPS7B, KIAA0319L, PTRH2, HMGB3, GRIN2A, BNIP2, SCRT2, SLC38A9, EPHA7, NAA40, ASB13, GPR153, NEK10, SLC4A4, INTS7, GALNT5, ANKRD50, HAPLN1, SH3TC2, ARHGEF1, MYO6, DPY19L1, WIPF2, OGFR, CREB1, CLIC4, ELOVL6, DRAM2, NIN, TSPAN14, DUS1L, OVOL1, LIMD2, RIPOR2, ERBB4, SUV39H1, KCNJ12, BRWD1, HMGCR, TSNARE1, GRAMD1B, HINFP, NKPD1, ADCY5, PELI2, PAK3, AKAP1, FAM53C, GOLGA5, UBE2G1, NUP210, MIB1, ANKRD33B, UBR7, SLC4A10, PPP1CA, DENND6A, SBNO1, CRAMP1, KHNYN, TLE3, ZFP62, LFNG, NINL, PPM1H, OLFML2A, PRDM1, ANO6, TJAP1, TRAPPC6B, KPNA6, LURAP1L, RAPGEF5, ABHD3, IL16, TXNRD1, FOXD2, PHACTR3, TMEM25, ENTPD4, QSOX2, GDNF, CECR2, SVIP, PKP4, SLC35A4, CDK16, KCNH3, ULK3, BCAS3, THRA, ATXN3, DDX42, RNF144A, ELOVL2, TET3, ZNF12, MBNL3, VDR, TMEM198, HS3ST3A1, QKI, TBX4, TMEM161B, SLC16A6, MAP3K11, ATXN7, SBK1, SMCR8, SMURF1, HCN4, BLZF1, CLCC1, INTS15, RUSC2, C1orf210, ZSWIM4, RS1, AVL9, ORC2, GRB10, GPC1, NCAN, CYP24A1, SLC24A2, MAN1B1, SYT7, TNFSF4, SIRT7, TGFBR1, TMEM120B, TRIM71, NAIF1, ME2, ZNRF3, ARSI, TMED9
Column: Table2.XLSX-miR-125a-Ortholog_of_target_gene

Paper: PMC5809758 (part 1 of 2)
